Paper: PMC11835119
Gene lists read by software from the paper's tables and supplementary files (Rummagene). Names were converted to human gene symbols, whatever the organism studied; row order is not kept.

Column: medi-104-e41414.nxml-Table_3-Core_targets
Genes (5): MAPK1, AKT1, MAPK3, APP, SRC

Column: medi-104-e41414-s001.xlsx-Supplementary_Table_S1_2-Gene_Symbol
Genes (963): MT-ND2, SPG11, KCNU1, ALDH5A1, VPS13A, MTHFR, MTR, KCNMA1, NIPA1, TAP2, SDHB, NAV1, CSNK2B, PPP1R13L, TH, GLRA1, TEKT3, MAST4, SHH, SCN4B, PIGM, ARID1A, TMTC3, MT-ND4, TWNK, TBCK, ALG14, NPY2R, AUTS2, TTC21B, TBP, KDM5C, KCNE1, IL1RN, TRIM8, FKTN, COL4A1, AFG2B, GRIN2D, SLC12A6, MLC1, ARFGEF1, SCN10A, COL4A2, KCNQ3, CELF4, JRK, SACS, MEF2C, APC2, SLC7A6OS, CIC, CACNB4, KANSL1, UBE3A, ALDH7A1, CHRNA5, DMXL2, VARS2, NPRL2, DDHD2, NECTIN3, SETD2, TSC1, GABRG3, SMN2, KCNJ3, RFX3, SOD1, CACNA2D1, GDF1, QPRT, YEATS2, CAD, ROGDI, CHRNA4, AQP4, DYRK1A, CAPN8, BRAT1, CHRFAM7A, KIAA1217, GRIK2, COG2, RYR2, IFNG, SCN1A, GOSR2, GSR, CHD5, ALG3, MAPK10, SRC, KCNH2, GBA2, NAGA, FGFR3, SPTAN1, PTPRZ1, ADARB1, KCNMB1, NDUFS7, TIMM50, ATXN10, OSGEP, SLC12A5, CHD2, AHDC1, GRM3, LARS1, DLX5, GRIA1, DNAJC5, MTHFS, NUS1, SMC1A, SHBG, ABAT, MGAM, FOXG1, HCN1, HSPB1, BRD2, CARS2, KCNQ2, PPP1R27, YWHAG, KCNMB3, TANC2, INTS5, SEPSECS, SLC1A2, ATP7A, HEPACAM, SHANK3, GALR2, NR4A2, LMNA, GRN, FARS2, CACNG3, CYP27A1, KCNE2, PAH, STRADA, HTR2C, PRRT2, EMP1, KMT2A, DHDDS, FANCI, GRIN2B, AFG3L2, PPFIBP1, AP4B1, CAMSAP2, APOE, ALDH4A1, CPOX, TOP3B, ST3GAL5, KIF1A, CYP2C19, CHRNB4, ASXL3, ADA, S100B, GABRA3, SATB2, TPTEP2-CSNK1E, BTD, TRMT44, NBEA, DUSP13B, SLC9A7, PNOC, STX1A, NTF3, ATXN7, PUS3, ZNF142, GRIA4, MAF, ACMSD, KIAA0586, SAMD12, NARS2, PPP1R3D, HSPA8, DOC2A, SYT2, SCN8A, SRPX2, DNM1L, PRNP, DCAF8, MTMR9, TRIT1, SUCLG1, CHRNA2, NAPB, BLVRB, HAX1, GABRB2, NTRK2, MT-ND5, GFAP, HLA-B, GALR3, TRAK1, VIM, DOCK7, UNC80, PACS2, PTPN11, GRM8, RARS2, TRMT1, KCTD7, IL1R1, MDH1, POLGARF, KCNQ5, TIMM17A, NR1I2, ATP6V0A1, KCNT1, CTNND2, SLC2A1, PRL, TDP2, DEPDC5, CHRNA3, ATP13A2, CCL26, IL2RG, GRM5, VARS1, PHF6, TUBA1A, SV2C, VLDLR, PIGL, SLC38A2, STX1B, AKT3, KCNK4, RAF1, ARX, CYP2D6, TAAR2, UBR7, TEKT5, NEXMIF, HNRNPU, DCX, NSF, IDH2, KCNH5, SYNJ1, MREG, GABRA4, APP, PIGO, ADSL, NDE1, SLC38A3, PIK3R2, DNMT3A, SCO2, MT-ND4L, PLA2G6, PIGN, PACS1, ALG13, ATRX, CLPB, SCN7A, SLCO1B1, PHACTR1, COX10, LRP12, MRPL44, PNPO, FGF12, OTUD7A, DUSP3, TEKT2, MTOR, DLG4, TBC1D24, BCL11B, CLCN6, CACNA1S, EPM2AIP1, CASK, HACE1, MT-CO3, ATIC, SNRPN, MEIS2, KDM3B, MTMR10, DGUOK, BDNF, MCCC1, PPP1R9B, MCCC2, FXN, CLCNKB, GRM1, ACTB, PIGA, ECM1, SLC1A1, GSK3B, CFAP96, INS, CLN5, ADGRV1, EHMT1, KIF5C, NID1, GJA1, DLGAP2, KPTN, ST3GAL3, SATB1, LRRC37A2, ARHGEF9, OPHN1, ABCC2, UMPS, OXT, ERMARD, FRRS1L, UBA5, D2HGDH, SCN2B, CUX2, GLRB, PTGS2, TBCE, PIGP, PRMT7, CSRNP3, GRIN1, SCN11A, SLC9A6, MYC, DEAF1, PDE2A, CACNA1B, CA4, ITPA, SOX5, UGDH, PCDH19, SV2A, CDK13, CPA6, HIF1A, AP3M2, FLNA, TSFM, GABRE, IL1B, SURF1, SCN3A, GLUD1, TSPEAR, SERPINI1, KCNC1, ANK2, ABCG2, CSNK1G1, TPP1, GMPPB, ATP2A2, PCDH7, DKC1, CNPY3, TSEN54, SRD5A1, RHOBTB2, NADK2, ALB, SEMA6B, ALPL, RANBP2, SLC6A4, SPAG1, CDC16, ATAD3A, CACNA1A, NRXN1, HID1, TNRC6A, ATP1A3, CASR, SLC32A1, ASAH1, GYS2, KCNQ1, NR2F1, EMX2, GPAA1, KCNV2, HSPA4, MPDU1, PTCD1, KCNB1, CALB1, DDC, CELF2, KIF5A, TGFB1, FAM216A, PDYN, AP2M1, SYT1, CCK, MVP, H2AC18, RBFOX1, CERS1, CNKSR2, SCN9A, MAPT, NDUFS4, EEF1A2, CEP128, KCNMB4, LARS2, CCDC90B, CLN8, GDNF, PAFAH1B1, KIF2A, SLC17A7, PRR15L, PRODH, KCNJ10, TEKT4, GALR1, GABRA5, GBE1, ELMO2, SCN2A, LGI2, KCNA1, GCDH, CRH, UGT2B7, NEU1, ANK3, TTPA, EPHX1, PLP1, GABRB3, SLC4A3, QDPR, SLC6A1, SYNGAP1, VWA1, CTSF, PAQR8, CDK5, SMPD1, CDK19, OPRK1, PTS, BCKDK, CS, NFASC, KCNV1, ANO10, MED13L, BEAN1, ERG28, SLC25A12, FZR1, MMP9, MOCS1, GAD2, RPL10, CYFIP2, EFHC1, PIK3CA, EIF2S3, ACKR4, GAD1, MBP, SCN5A, MT-ATP8, MAGI2, PIGK, OR10S1, GRM4, GJD2, WDR37, SLC25A22, GNB1, DIRAS1, ACOT7, KCNJ6, FGFR1, APC, RFPL2, NIPA2, NDP, UBE4A, CSMD3, CHRNA6, AGL, HCN2, PDXK, PIGV, KDM6A, NEDD4L, MT-ATP6, NSRP1, RAB9B, COA3, NDUFV1, ST20-MTHFS, GRIK1, SLC6A11, SCARB2, CLN3, LCOR, MAOB, EPM2A, WWOX, FMR1, PPP3CA, MT-CO2, PPP2R5D, RTEL1, PTPRD, GJC2, PRDM8, CLTC, GRM7, CYC1, MTMR7, ZEB2, SLC9A9, ELP4, MOCS2, VPS53, KMT2E, ADORA1, COQ8A, APOA1, SMARCB1, TBCD, NONO, TRAPPC6B, MICAL1, OTUD6B, TMEM70, TRPV1, IDH1, CNTN2, CTSD, CLN6, DBH, PTPRB, ADGRL3, PPIG, TRAM2, ABCB11, FAAH, SCN1B, KLF13, OTX1, LIAS, RAPGEF2, NDUFB3, STBD1, FAN1, CREB1, BRAF, SEMA3A, PHGDH, KCNJ11, DALRD3, PHF21A, GABRA2, LGI4, IQSEC2, FAR1, FOXP2, PMM2, GABRD, ACHE, VIP, GAMT, UFSP2, HTR1A, KCNA2, HCN4, TRMU, RNASEH2B, GABRA1, IGF2R, KCNC2, SLC12A2, LNPK, AFF2, PLPBP, KAT6A, UBR5, GABRR2, MECP2, GABBR2, SYN2, MRRF, PIGT, GRM2, OXR1, DDX3X, GOT2, SDHA, L2HGDH, CACNA1C, PPP1R3A, DLG2, KCNAB1, MYO15A, MFSD8, ELP2, GATM, TRAPPC10, NPAP1, DIAPH1, DNAJC6, RERE, SGCE, INS-IGF2, MRI1, SPTBN1, RORB, TEKT1, CASP2, TNK2, SLC35A3, LMX1B, KCNC3, TUBG1, PYGB, IL6, GRIA2, PPP1R3C, SETBP1, TOP2B, GRIN2C, PDX1, BSCL2, IRF2BPL, EIF2AK3, PIGQ, KAT6B, VEGFA, SIX3, AP4M1, SLC25A24, NR3C2, KCNQ4, GLUL, PURA, JMJD1C, CHKA, PARD6G, GLIS1, TRIM32, NNAT, CCNF, NGLY1, VRK2, DUSP19, DPYD, SERPINA7, LGI1, SNAP25, PRIMA1, ELP1, TSHR, GUF1, CACNA1E, MAPK1, ABCC5, DYNC1H1, CILK1, KCNK9, NEUROD2, SMN1, SLC6A8, SCN3B, FOS, HECW2, CYFIP1, CTSB, ATN1, MFN2, CACNA1H, LGI3, ABCB1, SYN1, RBFOX3, SIK1, TSEN34, POLG, GPHN, SLC35A2, CASP3, NHLRC1, ABCC1, PPT1, ZACN, ACTL6B, SOX2, UBC, MAP2, ARSG, GALNT3, MED23, MT-ND1, KCNN2, P4HTM, AFG2A, HTR3A, CSTB, CHRNB2, CNR1, PARS2, AP3B2, GABBR1, CPLX1, TUBB2A, SLC1A3, ARID1B, CLU, CHGA, LOC102724428, EPRS1, PTEN, ADK, MTARC2, ADRA2B, NDUFAF2, CABP4, TSC2, AARS1, LRP8, GAL, TSEN2, MT-ND3, STAT3, SPG7, ADAM22, POMC, MARCHF6, RS1, CACNA1G, TBC1D22A, ADGRG1, STXBP1, CEP152, ORC4, CNTNAP2, CHRNB1, ZDHHC9, PCDH12, GHRL, RUBCN, SI, HCFC1, ELOVL4, OPRM1, NGF, PIGG, NF1, C9orf72, TFAM, ADAT3, MBD5, ABCC8, HRH3, ASPHD1, EFHC2, POLG2, TNF, SOD2, RORA, CACNA2D2, NFU1, AR, GYG1, BAMBI, NPY, LMNB2, ATP6V0C, PACRG, WDR45B, DIP2B, GLS, PKD1, CAMK2G, PLAT, SNX27, CACNG2, SCNM1, DENND5A, SV2B, EGR1, ANKRD11, HSD17B10, SST, GYS1, ADORA2A, BRWD3, ENO2, GABRA6, PLCB1, ATL1, ATXN2, TRAPPC9, ASNS, SLC6A3, STARD7, GNAO1, FOLR1, MT-CO1, DNM1, STAMBP, ACP1, PNKP, COX5A, FIG4, ATP6AP2, CHGB, CSNK2A1, CSNK1E, KCNH1, IL4R, RNASEH2C, SNX11, KCNIP1, CLCN2, BCL11A, NOL3, CDKL5, IL1RAPL2, YIPF5, TRPC4, ARFGEF2, FLG, CACNA1I, COL1A2, SETD1B, DARS2, CLCN4, CYP2C8, SNIP1, ME2, GABRB1, DAB1, SMARCA2, RTN4, FBXO28, ARV1, CSMD2, GRIN2A, SUOX, TSPO, TK2, CHRNB3, ADAM23, GABRG2, ALG6, FGF17, NTS, NRXN2, MT-CYB, SPAG8, NES, ATP1A2, SLC17A6, PRICKLE1, NDUFA8, SCG2, KCNT2, SLC13A5, MAOA, ARHGAP11B, ZMYND11, RBCK1, PCDH10, KRAS, IER3IP1, NPRL3, PRKN, DPM2, NACC1, TRPM3, SCN4A, SPAST, SLC45A1, MT-ND6, TSPAN7, SZT2, RELN, ATXN1, NARS1, CDKN3, GRIA3, MAST3, CALB2, SETD1A, GYG2, MAP1B, TCF4, PAX6, GBA1, SETD5, WDR45, MAPK3, GSTP1, CHAT, FGF13, ACTG1, PVALB, IL4, KIF4A, LAMA2, CUL3, ATP6V1B2, MAP2K1, CHD8, CSMD1, PNKD, NPR2, ATP6V1A, TUBGCP5, CHRNA7, CBL, TOP1, PRICKLE2, KCND2, TRAPPC4, CYP2C9, KCNH8, PPP1R3G, TFE3, GALC, CYP3A4, ERBB4, GCK, NECAP1, XK, DHRS9

Column: medi-104-e41414-s001.xlsx-Supplementary_Table_S2_1-Unnamed_5
Genes (177): CERS1, RORA, KCNC1, SLC1A2, ARHGEF9, SYNJ1, ST3GAL3, CACNA1H, SLC6A1, IER3IP1, SIK1, SYN1, SEMA6B, HCN4, TRAPPC6B, UGP2, ATP6V0C, CACNA1A, STARD7, EPM2A, GABRB1, AP3B2, MAST3, OXR1, ATP1A3, CACNA2D1, UBA5, ALDH7A1, GLS, NECAP1, SCARB2, SETD1A, NEUROD2, TBC1D24, ADAM22, RORB, SCN1A, FZR1, SCN1B, GABRB3, HID1, TRAK1, SLC12A5, DALRD3, NACC1, GRIN2B, MTHFS, SCN2A, PRDM8, SCN8A, KCNA2, UGDH, AARS1, CAD, CILK1, GNAO1, NAPB, HNRNPU, PIGB, SLC13A5, CNPY3, NTRK2, NHLRC1, EFHC1, SLC2A1, GABRA1, DOCK7, ATP6V1A, NPRL2, GABRD, LMNB2, HCN1, NSF, CPA6, GOSR2, GABRA2, KCTD7, FRRS1L, TNRC6A, CYFIP2, RNF13, ITPA, GUF1, PCDH19, TRAPPC4, SLC25A12, RELN, NPRL3, DNM1, GABRB2, PPP3CA, EEF1A2, DMXL2, PHACTR1, P4HTM, MARCHF6, KCNMA1, LGI1, ARV1, SCN3A, SLC25A22, GOT2, CDKL5, CHRNA2, SZT2, PACS2, GABRA5, KCNB1, ALG14, GAL, RHOBTB2, CHD2, YIPF5, SAMD12, YEATS2, DENND5A, PIGP, PRICKLE1, NARS1, SRPX2, SPTAN1, PIGA, LNPK, STXBP1, CLN8, ATP6V0A1, STX1B, PLCB1, ARX, GAD1, ASAH1, ACTL6B, MED23, SLC7A6OS, KCNH5, MDH2, RAPGEF2, CDK19, MDH1, FBXO28, PARS2, CASR, CELF2, CACNB4, KCNC2, NCDN, KCNK4, CSTB, GABRG2, WWOX, KCNT1, CACNA1E, NBEA, YWHAG, GABBR2, CUX2, UFSP2, CHRNA4, SLC38A3, ATN1, SMC1A, CLCN2, FGF12, ATP1A2, GRIN2A, CPLX1, CNTN2, KCNT2, KCNQ2, STRADA, HCN2, DEPDC5, GRIN2D, CHRNB2, PIGS, PLPBP, GRIN1

Column: medi-104-e41414-s001.xlsx-Supplementary_Table_S2_2-GABRD
Genes (181): MDH1, FBXO28, ATP6V0C, GRIN2D, PRDM8, ARV1, DMXL2, ATP1A2, SRPX2, SMC1A, GAL, CASR, KIAA1217, UGP2, NHLRC1, SCN3A, IER3IP1, FRRS1L, NARS1, GABRB1, GRIN2A, AP3B2, GABRB2, TNRC6A, ACTL6B, CNTN2, NPRL3, HCN4, KCNA2, UGDH, CLCN2, EFHC1, SCN8A, DOCK7, GABRA5, EEF1A2, PHACTR1, KCNB1, WWOX, KCNT1, SLC25A22, FGF12, SLC1A2, NEUROD2, ITPA, YWHAG, GABRA2, UBA5, KCNC2, NACC1, LNPK, SETD1A, DNM1, CPA6, CDK19, ATP6V0A1, ATP1A3, GABRG2, MARCHF6, FZR1, TRAPPC4, PIGP, STRADA, GABBR2, PCDH19, GLS, STARD7, PIGA, UFSP2, CPLX1, ARX, EPM2A, SPTAN1, PARS2, CACNA1H, SYN1, SLC2A1, RILP, NCDN, RELN, CILK1, KCNQ2, PLCB1, CLN8, GABRB3, ADAM22, GAD1, STX1B, CDKL5, SYNJ1, GABRA1, HID1, SZT2, CACNA1E, TRAK1, ATP6V1A, LMNB2, SLC6A1, SLC7A6OS, SLC38A3, GOT2, ASAH1, PIGB, STXBP1, CAD, DALRD3, SLC25A12, NSF, RNF13, ARHGEF9, MED23, KCTD7, SLC13A5, NECAP1, PLPBP, ATN1, MDH2, NBEA, PPP3CA, YEATS2, CHRNA2, DMC1, CACNA2D1, NAPB, P4HTM, ALG14, DEPDC5, RORA, PACS2, RAPGEF2, SAMD12, SCN1B, LGI1, GUF1, KCNH5, CERS1, KCNK4, HCN2, MTHFS, GABRD, KCNMA1, KCNC1, SCN1A, CELF2, PIGS, SCN2A, HNRNPU, SLC12A5, GNAO1, TBC1D24, NTRK2, CNPY3, HCN1, CHD2, CHRNA4, CACNB4, CYFIP2, YIPF5, SCN9A, SIK1, KCNT2, CACNA1A, SEMA6B, OXR1, PRICKLE1, CHRNB2, ALDH7A1, NPRL2, ST3GAL3, TRAPPC6B, SCARB2, GRIN1, CUX2, AARS1, RHOBTB2, CSTB, MAST3, RORB, GOSR2, DENND5A, GRIN2B

Column: medi-104-e41414-s001.xlsx-Supplementary_Table_S3_2-ADORA1
Genes (67): CA1, CA7, MAOA, GABRA2, SLC7A5, SCN4B, GABRG1, CA12, SCN10A, CYP1A2, CYP2C19, CYP2B6, GABRA6, KCNQ5, SCN11A, GABRG2, CYP3A4, CA3, SV2A, CA10, GABRB3, CA8, BCAT1, CACNA1B, AOX1, GABRA4, MAOB, UGT1A1, KCNQ3, CYP2C9, GABRP, CACNA2D1, CACNA2D2, SLC1A1, SCN2A, CA14, CA6, CA9, GABRG3, GRIA1, SCN1A, SCN3B, GABRQ, GABRB2, CYP3A5, SCN3A, CACNA1H, SCN1B, ABCB1, CACNA1I, SCN9A, SCN2B, SCN5A, GABRA5, SCN4A, CA13, GABRE, CA5B, GABRA3, CACNA1G, GABRB1, GABRD, CA2, CA11, CA4, CA5A, GABRA1

Column: medi-104-e41414-s001.xlsx-Supplementary_Table_S4_1-Gene_Symbol; medi-104-e41414-s001.xlsx-Supplementary_Table_S4_2-RdRp
Genes (34): ITGA4, CYP46A1, CACNA1G, SCN8A, SCN11A, GRIN2A, TSPO, GABRA1, GRIN2B, SCN5A, HTR3A, GABRB2, ADK, MAOA, GRIK1, KCNQ3, SLC12A5, HTR1D, GRIN1, TACR3, GRIA1, ALDH3A2, SV2A, HDAC9, HRH3, SLC6A1, CASP1, MTNR1B, DMD, ABAT, GABRG2, GABRG3, DPYSL2, GALR1

Column: medi-104-e41414-s001.xlsx-Supplementary_Table_S5_1-Gene
Genes (1140): SETD1B, HNRNPU, BCL2L2, STX1B, MTRR, TP73, SLC52A2, MT-CYB, PLXNA1, RET, SLC6A1, CYFIP1, KCNMA1, BDNF, HMGB1, IGF1, HCN1, IL13, HSPB3, GFAP, KCNK5, TSC2, OPRD1, FST, CYP2C19, ALPL, KCNH7, APOE, CRP, UBC, AQP1, SOX2, TNF, PCDH10, KCNT1, PRDX5, CACNA1B, GPHN, CDK1, MFAP1, JUND, IRF2BPL, NTF3, DLX2, SELENOW, PLCB1, ACTB, PIGN, YWHAG, CAPN1, KRT10, MAPK8, SETD1A, ZEB2, HK1, LEPROT, PSEN1, TRMT10A, KIF4A, HCN2, GLUD1, PHOX2B, PARP1, IFNG, INS, CSTB, NTRK1, ATF3, RELN, DIAPH1, GTF2A1L, KCND3, TRPV4, PPARG, PTHLH, PIGA, SYNJ1, GRIA1, TSC1, DHRS9, NEUROD1, LTBP3, TLR7, GDNF, RAPGEF2, FOXP1, KMT2A, ATP1A2, P2RX7, SUCO, APP, CHD2, PRKCB, GLO1, SST, KCNAB1, FMR1, KCNAB2, KEAP1, GRM7, COL4A5, PHGDH, RACK1, HAX1, HLA-B, SCN3A, GALR1, CTNNB1, TCF3, ALG6, GABRG2, ZWINT, CHMP1B, NUS1, SLC6A11, KCNQ1, EGFR, FOXD3, MUSK, CALB2, DRD4, GNAO1, ADCYAP1, SYT2, NR1I2, ADIPOQ, SLCO2B1, SYT1, CYP3A5, DCAF13, SRCIN1, ACMSD, VRK2, MMP9, EIF2A, MTHFR, DNAJC6, UCP2, SV2C, TRAF1, APEX2, ALB, DESI1, AGMO, APLP1, MBD5, MPO, TSPAN31, SPG11, FGF13, EFNB3, GLRA2, ATP6V1A, LMNA, SNCA, PAK3, KHSRP, HLA-A, BCL11A, BCS1L, PTPRD, NSD1, F2, VDR, AGTR1, CACNB4, BACE1, MAPK8IP3, PHF6, PNPO, FGFR3, OPHN1, BHLHE22, SYNPO, LGI1, SLC16A7, MAGI2, SCARB2, TRPM2, IL10, CPA1, PRM3, CXCR2, SERPINB6, TBC1D9, GABRA5, MAGEE1, KL, GABBR1, SLC6A8, SLC12A3, GLRA3, CNP, APOBEC1, P2RX4, THBS1, MSC, KCNJ11, BMP4, KCNJ6, GRIN3B, SLC17A7, WNK3, DNAH8, SLC1A3, NKX6-2, CREBBP, MAP6, CSF1R, CNNM2, GRIK1, AIFM1, TK2, DPYSL3, GSTM2, ARFGEF1, HOMER1, UGT1A4, DMBX1, SGSM3, GFER, NPY, ADORA1, ZDHHC24, IL1A, GAP43, PTPA, COL4A1, IQSEC2, CASP3, PTGS1, HCRT, CALCA, PQBP1, SLC12A6, NKX2-1, MEF2C, CAPRIN1, GLP1R, SOD1, ABHD6, SNAP25, TGFB1, CLCN4, MT-CO2, FGF12, BSN, TP53, PRICKLE2, DECR1, RARS2, ANK2, KIF22, NIPA2, HSPB2, PPIA, IDS, RNASET2, MT-CO1, HSPB1, GRM2, TRIO, SHMT1, NRG1, RNASE12, GRIN2D, CUX2, TMX1, AR, DUOX2, GABRB2, AZGP1, CHI3L1, SLC22A1, IL2, TERT, TGM6, C1QA, CNTNAP4, TUBA1A, MSH3, SORCS2, SZT2, ABCB6, ARHGEF2, ERN1, HTR2A, CHRNA7, EMC1, OLFML3, CPA6, FGFR1, PAX3, CXCL1, ADRA2B, ASAH1, NIPA1, TSPEAR, PANX2, BCKDK, PLAT, IL17A, TRPV1, GABRR2, PIGH, NPFF, KCNC1, HSPG2, FTO, SIRT3, CACNA1G, UGT1A6, PIK3CG, TRH, STAT3, EEF2K, GORASP1, ZFYVE26, REN, NEFL, SLC9A1, JRK, ERBB4, PITX2, TRPM3, ARX, CASP8, ALDH6A1, SLC18A3, TNFRSF1B, TLR3, IGFALS, PTK2B, UBTF, DAPK1, CACNA1H, PTPN4, ANKRD11, TLE4, ADAM23, SLC5A6, CAMKK2, CHRNB2, CPT1A, MEF2A, HDAC4, PCDH7, EHMT2, DRD2, ARFGEF2, SLC35A3, KCNA1, NPY2R, SCN1A, TRAPPC10, BBS1, TRIB3, BRD2, IQCM, SCN1B, COX8A, MAPK1, CASP9, SNX25, PRL, PCDHB4, KCND2, PTH, PARS2, AGTR2, HSPB6, PDHA1, KCNIP3, PLAU, PVALB, AGER, OPN1MW2, CELF4, ANKH, EPHB2, ABCC9, ARID1B, P2RY12, ACR, UBE3A, F9, SLC25A21, PANX1, SMS, CDKL5, EIF2S3, LNPEP, MARCHF1, RASGRF1, SCAF11, ACP1, FOXP2, NHERF2, KCNH1, EFHC1, FFAR1, KMT2D, PDP1, CDYL, PRICKLE1, KCNH2, PDYN, GSTT1, CD68, PTEN, FOXRED1, VDAC2, DPM2, PLA2G4A, JAG1, PROS1, SC5D, SHBG, COQ8A, MIF, CACNA2D1, CACNG2, UGT2B7, MCF2L, HECW2, FOLR1, HES1, NES, TREM2, CLN8, ACSM3, CDK5, NHS, DDX3X, PIGT, CDH1, KLK8, RHOT1, F2R, ATP6AP2, CD38, PUM2, TRPC5, KCNT2, CLCN2, PACS2, GRIA4, SLC45A1, GSK3B, GAPDH, LIAS, CNTNAP2, GABRA6, SLC20A2, SYN1, ABR, SLC18A2, PRKG2, TBCK, SMUG1, SLC6A4, PCMT1, ST3GAL3, KANSL1, TIGAR, MCTS1, PIGQ, MT-ND6, DNM1L, TWNK, MED1, SRPX2, CACNA1E, CFP, LGI2, LPA, OPRL1, GAL, PICK1, PRODH, SLC25A22, CAPN5, GRIK4, AUTS2, OPRM1, GRM4, NTNG2, OR2AG1, EARS2, EGR1, SLC8A3, KIF5C, GRM5, PRRT2, ILK, SLC33A1, SPAST, SLC7A3, KRT5, PHOX2A, PDLIM7, SV2B, CHRM3, MAST4, MAPK10, ADRA1D, TMCO1, COMT, DYRK1A, TUBB2A, PCP4, KCNV2, TSEN15, HCN4, GRIN2B, ELMO1, SLC16A1, SYP, GJA1, ABCA1, SYBU, ADARB1, HNF4A, RMDN1, GHRH, CHL1, L2HGDH, SSTR1, SLC1A1, CAMK4, SRF, IDO1, DEPDC5, OTX1, RPL10, EEF2, SPDEF, STON1-GTF2A1L, EPHA3, PAFAH1B1, CYP1A2, SMC1A, CNKSR2, POMC, PURA, TSHR, DAG1, KCNK3, CMA1, NOS3, MDM4, PLK3, SIK1, FRRS1L, SLC6A3, CUL4B, CDX2, RYR2, TNFSF11, ADORA2A, TPO, HIF1A, ARSA, RHOBTB2, AP3M2, GLI3, HTR1A, VARS2, MT-CO3, MCAT, CYP2B6, RORA, CCDC6, CD34, TUBA1B, GC, CNTN6, AKT1, BRD4, WWOX, NDRG4, MOG, ZFYVE9, NNMT, ODC1, PTGS2, HDAC9, BRAF, MYD88, NAPB, SEMA7A, TESC, TXNRD1, KDM1A, SLC7A11, SLC12A1, KLHL1, ADGRG1, ABAT, PDGFB, ADRA2A, ADA, DSCAM, ATP6V0A2, NR1H2, FLNA, SPTAN1, FIG4, GLRB, PEX5, OPRK1, QARS1, ATP1A3, SORBS1, UROD, CFLAR, CACHD1, CHD7, BRAT1, GRIN1, CLC, PARK7, VDAC1, CYBB, PIK3CB, IL6, CAMSAP2, SOS1, UGT1A3, ECM1, ELP4, UCHL1, NTRK2, ASXL3, TOP3B, TPP1, POGZ, CRAMP1, UGT2B15, COL2A1, CNR2, VIM, SRI, ME2, PTGES, WDR37, SLC35A2, C9orf72, ALDH7A1, GRM1, ITGA5, JUNB, CERT1, KCNB1, PLN, NFKB1, CLCN1, CACNA2D2, SLC4A3, TFPI, REST, KCNK10, LAMC3, TARP, NAPA, SCN5A, ARPC2, CRISP2, CHRNA4, RARRES2, SPZ1, PIK3R4, ACTG1, ZDHHC9, NRAS, GAB2, FOXO4, SYN2, C12orf57, FN1, DGKE, SMOX, JUN, MOK, RBFOX1, SLC5A2, PDXP, MTR, ANXA1, FOXG1, PRNP, DNM1, SUCLA2, SLC32A1, LEPR, CYP19A1, NR3C1, WNK1, NHLRC1, PAM, CSNK2B, CHRM1, KCNQ4, CAP1, LAMB1, CYP2C9, FTSJ1, FARS2, HSPBAP1, GABRA4, SLC8A1, LMAN2L, ABCG4, GABRA1, RORB, CYP3A4, TNFSF13B, FOSB, ICAM1, NTNG1, ESR2, SND1, ABCG1, NARS2, NF2, CYP2D6, ST8SIA2, IDH1, STARD7, DAP, TSPO, SGCE, GABRA3, PHEX, GAD2, HCLS1, PIK3CA, ZDHHC8, ABCA2, LRP2, CACNA1D, SLC17A6, IL2RB, BAG6, GRIN2A, DLG3, CREB1, CEP128, SCN4A, CREBZF, ABCB1, BBS4, ZACN, BCL2, BDKRB1, CLOCK, INSR, CCL2, CCR2, PIK3CD, NFE2L2, SYNGAP1, LAMC2, ESR1, DPP4, NPAS4, AKT3, TGIF1, SCN3B, ATP6V1B2, NGFR, ASTN1, MMP2, PRSS55, ALDH5A1, ARHGEF15, GRK5, SLC35G1, MARS1, NR4A2, CADPS2, P4HB, SYNM, SLC6A13, SEZ6, SLC6A12, DNMT3A, TNFRSF13C, SIRT1, STX1A, GLRA1, TANC2, EEF1A2, CYP1A1, PCDH19, CHRFAM7A, SPARCL1, NRXN3, TLE5, GRIK2, KCTD7, CHRM2, SETD2, ELN, TUBA3E, WAS, FABP7, TAC1, LEP, GJB2, FBLIM1, MST1, MAPT, EGR3, TMEM25, PTOV1, TLR4, GABRA2, WASL, FYN, COL18A1, AKR1C3, SLC28A1, RBFOX2, FOSL2, CP, ADAM22, UBQLN1, COTL1, ADAM10, COL1A1, TAT, TIMM50, SLC2A1, HACD1, GLUD2, CNR1, NANS, ATM, DDIT3, STON1, ACE, NRXN1, PPP3CA, GLUL, RPS27A, RGS4, SHANK3, ISYNA1, NT5E, TNFSF14, HPGDS, SOX11, APRT, SHROOM4, GNAQ, EXOSC3, RECK, GABRB3, BCL9, KRAS, CLTC, ACADS, PIGM, IL4, IL1B, BEST1, UBE4A, RBFOX3, DEAF1, GEMIN2, PAX6, DLG4, IER3IP1, TFCP2, TNK2, STRADA, KCNJ10, CACNA1S, VARS1, AFF2, MLLT3, CLCN7, KDM5C, VCP, KCNK2, GRIN2C, SLC35F1, SOD2, SLC27A4, KCNH5, TH, SCN7A, VAMP2, GRIA3, HSP90AB1, ALG13, PLP1, SHC2, SLC12A2, TARS2, CALHM1, GABPA, MPLKIP, WDR45, CHRNA2, UGT1A9, SLC7A5, RBPJ, MTHFD1, RAI1, SLC6A9, AMPD2, TOMM40, FOS, ZFHX3, SH3GL2, GREM1, APBA2, ABCG2, PDPK1, RMDN3, TMTC3, RGMA, CNN3, PPP1CB, PLCG1, GABARAP, ELAVL2, ADGRV1, LETM1, GRM8, RPS19, NGF, CLU, CX3CR1, RMDN2, SGK1, PMPCA, NUFIP2, AMT, VCAM1, PLA2G1B, TBC1D24, PACS1, CALB1, EPHX1, GRIA2, ACKR4, EPRS1, EPO, HSPA4, TCF4, LGSN, ASCL1, SLC13A5, OGA, MMP3, PNPLA6, HSP90AA1, GOPC, GABRD, SLC4A10, CCM2, ZSCAN25, GJD2, ACHE, PRKCA, GNB5, A1BG, EXT1, BAD, RTCA, LRFN4, ADK, SEC24D, MATN4, KCNQ2, ERMARD, BCHE, DEGS1, ASIC2, POU2F1, ABCC2, SLCO1A2, SCN8A, NUP98, BDKRB2, ARSD, WDR73, AQP4, ABCC5, MTOR, NDUFA13, TRPM6, TAP1, PIGW, ABCD1, GRM3, RELA, NLRP3, TACR1, UQCC2, NSF, SLA2, SLC2A4RG, PLA2G6, CACNA1A, CUX1, PSIP1, AP3D1, GPX1, CTSD, TBL1XR1, KNG1, DCX, PHLDA1, SATB2, DMD, RALBP1, NPRL3, SLC1A2, PLPBP, NRP2, CCN3, P2RX2, SAMD12, NPTN, DHCR24, BCO2, CNKSR1, OPN1MW, HIP1, VEGFA, OPN1MW3, SLC9A9, UGT8, KMT2E, CD36, RUNX2, DXO, CYP2C18, MARCHF6, RAB39B, NONO, CPLX1, PPARA, TUBG1, INO80, TAS2R38, DLX1, SCN2B, KRIT1, TUBB3, SIGLEC7, CRTC1, MGAT1, CISH, SV2A, AFM, POLG, CHDH, NEDD4L, LAT, CAT, FASTK, PTPN23, MICA, TRPM8, PPIG, S100B, EPM2A, LAIR1, CTNND2, ATRX, SMG6, STAMBP, AP2M1, DBH, SCN2A, CSF2, MVP, MICAL1, LIFR, GSTM1, SLC44A3, GCG, SCN9A, ZNF804A, GAD1, ARHGEF9, IDH2, LGI4, HCAR1, CNTN2, ATL1, OTUD6B, S100A10, KCNK9, KCNQ5, ENO2, NPRL2, PRKCD, TCOF1, DPYSL2, STXBP1, ELFN1, PTCH1, CRIP2, DUOX1, FAM20C, KCNQ3, AQP6, REM1, LPL, NLGN2, ALOX15, SCNN1D, SYCE1L, CAMK2D, NEXMIF, IL1RN, CRIP1, EPHB1, KIF5A, HDAC2, BNIP3, SP1, ATP7A, VIP, ABCC1, CIC, MECP2, KCNA2, CSNK1E, BECN1, CACNA1C, PCDH12, RAN, SLC12A5

Column: medi-104-e41414-s001.xlsx-Supplementary_Table_S5_2-SCN8A
Genes (153): CERT1, MECP2, EARS2, SLC35A2, TANC2, AUTS2, PURA, PIGQ, ARID1B, TBCK, GABRB2, SPARCL1, OPRM1, SMC1A, BDKRB1, DDX3X, GRIA1, SLC13A5, BDNF, TNF, CAMK2D, FOS, KCNQ2, KCND2, EIF2A, BMP4, EEF1A2, GRIN2B, KCNH5, ALG13, SCN9A, HNRNPU, DNM1, PPIA, HDAC9, SLC1A1, MAPT, RELA, FLNA, MEF2C, CHRM3, FOXG1, POLG, ATP1A3, GRM1, TSC1, GABRG2, FOLR1, SELENOW, ILK, STX1B, SLC6A1, GPX1, ABCB1, GRM8, PRRT2, LGI1, SLC5A6, ADRA2A, SNAP25, FGFR3, SLC4A10, HCN1, GFAP, CAPN1, GAPDH, GAD2, ASTN1, EIF2S3, L2HGDH, C1QA, AGMO, TGFB1, RARS2, DYRK1A, VDAC1, CACNA2D2, NPY2R, BSN, TXNRD1, CDYL, CHRM2, SLC1A3, NF2, CACNB4, CAMSAP2, TH, ASXL3, AKT1, CDKL5, KCNT2, ACTG1, S100B, BDKRB2, SYNGAP1, NPY, RGS4, GLUD1, SLC12A5, KCNAB2, KDM5C, TSC2, P2RX2, PIGH, RAB39B, SYN2, CPA6, FOSB, MTR, ZDHHC9, CHD2, WDR37, LMAN2L, IL1B, SLC1A2, IL6, STXBP1, GABRB3, ATP1A2, ALDH5A1, NEXMIF, TSHR, P2RX4, WDR45, SETD1A, CHRM1, KCNH1, SIRT1, GNAO1, OPRD1, POMC, UBE3A, BECN1, SLC2A1, HES1, STAMBP, KCNA1, BCL2L2, SCN1A, CNTNAP2, MIF, NR1I2, SLCO1A2, IQSEC2, VDAC2, SCN2A, ANKRD11, ERN1, SLC12A2, GRIN2A, ALB, PCDH19, PCDH12
